Paper: PMC5795292
Source: Rummagene, which extracts columns of genes from supplementary tables. Genes are given as human symbols even where the study used another organism, and not in the table's order.

Column: 12964_2017_213_MOESM1_ESM.docx-0-Primer_name
Genes (7): DHH, GLI1, SMO, IHH, PTCH1, ERBB2, SHH
